Paper: PMC3694069
Gene lists read by software from the paper's tables and supplementary files (Rummagene). Names were converted to human gene symbols, whatever the organism studied; row order is not kept.

Column: pone.0067635.s004.xlsx-cancer_81_txt-Genes_in_dataset
Caption: 25. A list of the cancer related genes identified by IPA is shown in **Table S4**  Cancer genes identified by IPA analysis. (XLSX)  Click here for additional data file
Genes (75): ABI2, ALCAM, APOLD1, ARL4D, BANK1, BCL2L11, BLNK, BMAL1, CCN1, CD36, CELSR1, CKS1B, CLK1, CRELD2, CXCL2, CYP2B6, CYTIP, DDIT4, DNAJB9, EIF2AK3, FABP5, FGL1, FOXP1, FOXQ1, GJA1, GSK3B, GSPT1, H1-2, HIF1A, HSPA5, IFI44, IGF1, MAF, MANF, MAPK8, MEGF9, MGP, MPDZ, MT1E, MTAP, MTHFR, MVD, NFIL3, NR1I3, NRP1, PDGFC, PDK4, PKHD1, PPARA, PPFIA1, PTEN, QKI, RANBP2, RBM39, RETREG1, RGS5, RND3, SAT1, SCAMP1, SERPINA6, SERPINE2, SFPQ, SLC40A1, SOCS3, STK17B, SYVN1, TIMP3, TJP3, TM4SF1, TUBA4A, TUBB2A, TUBB4B, UGCG, USP2, VCAM1
